Paper: PMC13383701
Source: Rummagene, which extracts columns of genes from supplementary tables. Genes are given as human symbols even where the study used another organism, and not in the table's order.

Column: ADVS-9999-e76677-s001.pdf-1-ENSG00000113522; ADVS-9999-e76677-s001.pdf-1-RAD50; ADVS-13-e76677-s001.pdf-1-ENSG00000113522; ADVS-13-e76677-s001.pdf-1-RAD50
Genes (5): ABCA8, CTDSPL, GRK6, IRF1, PROM2

Column: ADVS-9999-e76677-s001.pdf-1-ENSG00000148773; ADVS-9999-e76677-s001.pdf-1-MKI67; ADVS-13-e76677-s001.pdf-1-ENSG00000148773; ADVS-13-e76677-s001.pdf-1-MKI67
Genes (6): AKT2, AP4B1, DTL, PPP1R12B, SUPT6H, ZNF230
